Paper: PMC6836162
Gene lists read by software from the paper's tables and supplementary files (Rummagene). Names were converted to human gene symbols, whatever the organism studied; row order is not kept.

Column: polymers-11-01699.nxml--Formulations
Caption: fluid in one hour. The permeation parameters observed with different gels are outlined in **Table 4**  Ex vivo permeation parameters observed in prepared nebivolol hydrogel formulationsF1F2F3F4F5F6F7F8
Genes (6): ATP5PF, F2, F3, F5, F7, F8
